Paper: PMC9942629
Gene lists read by software from the paper's tables and supplementary files (Rummagene). Names were converted to human gene symbols, whatever the organism studied; row order is not kept.

Column: 13167_2023_Article_317.nxml--Gene_symbol
Caption: The 5**1**  DEPs with corresponding protein-coding DEGsNUCB1CSF1RFTLPI16EEF2HSPA1ATKTEEF1A1HSPD1HSPA1BSTOMSFTPBCRISP3VNN1
Genes (14): CRISP3, CSF1R, EEF1A1, EEF2, FTL, HSPA1A, HSPA1B, HSPD1, NUCB1, PI16, SFTPB, STOM, TKT, VNN1
